Paper: PMC10537436
Source: Rummagene, which extracts columns of genes from supplementary tables. Genes are given as human symbols even where the study used another organism, and not in the table's order.

Column: 12864_2023_9697_MOESM6_ESM.docx-0-Genes
Caption: Supplementary Material 6
Genes (5): ALKBH5 FTO METTL14 METTL3 WTAP
